Gene lists read by software from the paper's tables and supplementary files (Rummagene). Names were converted to human gene symbols, whatever the organism studied; row order is not kept.

Genes (36): ACAA2, AK5, ANGPT4, AP4S1, B4GALT1, CAPN10, CD63, DLL4, DSG2, FBLIM1, GNG8, GORAB, HIVEP3, HNRNPA1L2, IFITM3, IFT70A, KLRC1, LAPTM5, LY6K, MARCHF5, MBOAT1, MED29, MRI1, MRNIP, NIBAN2, PLEKHG1, PRB1, RNF144A, SAXO5, SLC35H1, SLC37A4, SOCS5, TMEM98, ZNF479, ZP1, ZZZ3
Column: v1.xml-Table_1-GENE

Paper: PMC4007511
